Paper: PMC10305740 (part 2 of 3)
Source: Rummagene, which extracts columns of genes from supplementary tables. Genes are given as human symbols even where the study used another organism, and not in the table's order.

Column: pwac061_suppl_supplementary_table_s2.xlsx-Marker_genes-Marker_genes_of_different_cell_types_identified_in_snRNA-seq_of_monkey_skeletal_muscle
Caption: identified 14 major populations in skeletal muscle with distinct transcriptomic signatures (Fig. 2A and **Table S2**)  Click here for additional data file
Genes (1965): A2M, AAK1, AASS, ABCA1, ABCA10, ABCA6, ABCA8, ABCA9, ABCC4, ABCC5, ABCD2, ABCG1, ABCG2, ABHD18, ABI2, ABI3BP, ABLIM1, ABLIM2, ABLIM3, ABR, ABRA, ABTB3, ACACA, ACACB, ACAP2, ACER2, ACER3, ACLY, ACO1, ACOX2, ACSL1, ACSL3, ACSL4, ACSM3, ACSS2, ACSS3, ACTA1, ACTA2, ACTB, ACTG1, ACTG2, ACTN1, ACTN2, ACTN3, ACTN4, ACTR3, ACVR1, ACVR1C, ADAM10, ADAM15, ADAM17, ADAM18, ADAM19, ADAM22, ADAM23, ADAMTS12, ADAMTS2, ADAMTS20, ADAMTS3, ADAMTS5, ADAMTS6, ADAMTS9, ADAMTSL1, ADAP2, ADARB1, ADARB2, ADCY10, ADCY3, ADCY4, ADCY5, ADCY6, ADD1, ADD3, ADGRB3, ADGRD1, ADGRE5, ADGRF4, ADGRF5, ADGRG1, ADGRG6, ADGRL2, ADGRL3, ADGRL4, ADH1B, ADIPOQ, ADIPOR2, ADRA1A, AFAP1L1, AFAP1L2, AFDN, AFF1, AFF3, AFF4, AFTPH, AGAP1, AGBL1, AGFG1, AGMO, AGPAT2, AGPAT4, AGPS, AGTPBP1, AHCTF1, AHI1, AHNAK, AIG1, AKAP10, AKAP12, AKAP13, AKAP6, AKAP7, AKNA, AKR1C3, AKT3, ALCAM, ALDH1A1, ALDH1A2, ALDH3A2, ALPK1, AMPD1, AMT, ANGPT1, ANGPT2, ANK2, ANK3, ANKH, ANKRD1, ANKRD10, ANKRD12, ANKRD2, ANKRD28, ANKRD44, ANKS1A, ANKS1B, ANO1, ANO10, ANO2, ANO4, ANO6, ANOS1, ANP32A, ANTXR1, ANTXR2, ANXA1, ANXA2, ANXA3, ANXA4, ANXA5, AOX1, AP1B1, AP1S2, AP2A2, AP3B1, AP3S1, APBA1, APBB1IP, APBB2, APC, APCDD1, APOD, APP, APPBP2, APPL2, AQP1, ARAP2, ARAP3, ARB2A, ARFGEF3, ARHGAP1, ARHGAP10, ARHGAP12, ARHGAP15, ARHGAP17, ARHGAP18, ARHGAP20, ARHGAP21, ARHGAP22, ARHGAP24, ARHGAP25, ARHGAP26, ARHGAP28, ARHGAP29, ARHGAP31, ARHGAP32, ARHGAP39, ARHGAP42, ARHGDIB, ARHGEF1, ARHGEF10, ARHGEF10L, ARHGEF17, ARHGEF2, ARHGEF26, ARHGEF28, ARHGEF3, ARHGEF7, ARID1A, ARL13B, ARL15, ARL8B, ARMC2, ARMC9, ARPC2, ARPC3, ARPP19, ARRB1, ARRDC3, ARSB, ASAP1, ASAP2, ASB18, ASB2, ASB5, ASPH, ASPN, ASTN2, ATF7IP2, ATG4C, ATG7, ATM, ATOSA, ATP10A, ATP13A4, ATP1B4, ATP2A1, ATP2A2, ATP2B1, ATP2B4, ATP6V0A1, ATP8B1, ATP8B4, ATP9B, ATR, ATRNL1, ATXN2, ATXN7L1, AUTS2, AXL, B2M, B4GALT1, B4GALT5, BACE2, BAZ1A, BAZ2B, BBS9, BBX, BCAM, BCAR3, BCAT1, BCL11B, BCL2, BCL2L1, BCL2L2-PABPN1, BDNF, BHLHE40, BICC1, BICD1, BICDL1, BIN2, BLNK, BLTP1, BLTP3B, BMP2K, BMP5, BMP6, BMPER, BMPR2, BNC2, BOC, BTBD10, BTBD9, BTN3A2, BTNL9, C1GALT1, C1QA, C1QTNF1, C2CD2, C2CD3, C2CD5, C5, C7, CA8, CAB39L, CACHD1, CACNA1A, CACNA1C, CACNA2D3, CACNB2, CADM1, CADM2, CADPS2, CALCOCO2, CALCR, CALCRL, CALD1, CALU, CAMK1D, CAMK2G, CAMK4, CAMKMT, CAMSAP2, CAP2, CAPN2, CAPZB, CARD11, CARMIL1, CARS1, CAV1, CAVIN1, CBFB, CBL, CBLB, CC2D2A, CCDC102B, CCDC14, CCDC141, CCDC3, CCDC69, CCDC80, CCDC85A, CCDC88A, CCDC88C, CCM2, CCN1, CCN2, CCNG2, CCNH, CCNY, CCSER1, CD109, CD14, CD151, CD163, CD163L1, CD1D, CD247, CD2AP, CD34, CD36, CD4, CD44, CD46, CD47, CD58, CD63, CD74, CD82, CD84, CD86, CD9, CD96, CD99, CDC14A, CDC42BPA, CDC42BPB, CDC42SE2, CDH19, CDH4, CDH5, CDH6, CDK14, CDK17, CDK19, CDK6, CDK8, CDO1, CDON, CDS2, CELF2, CENPC, CENPP, CEP112, CEP128, CEP162, CEP170, CEPT1, CERS6, CERT1, CFAP69, CFD, CFH, CFLAR, CHD6, CHD9, CHIC2, CHL1, CHN1, CHN2, CHST11, CHST9, CHSY3, CIDEA, CILP, CIRBP, CLCN5, CLCN6, CLEC1A, CLEC2D, CLEC4A, CLMN, CLMP, CLN3, CLSTN2, CLYBL, CMIP, CMTM8, CNKSR2, CNN1, CNNM2, CNOT10, CNTFR, CNTLN, CNTN4, CNTRL, COBL, COBLL1, COL11A1, COL12A1, COL14A1, COL15A1, COL19A1, COL1A1, COL1A2, COL21A1, COL22A1, COL24A1, COL28A1, COL3A1, COL4A1, COL4A2, COL4A5, COL4A6, COL5A1, COL5A2, COL5A3, COL6A2, COL6A3, COL6A6, COPA, COQ8A, COX4I2, CPD, CPLANE1, CPM, CPNE8, CPQ, CPVL, CPXM2, CREB3L2, CREB5, CRIM1, CRISPLD2, CRTC3, CRYBG3, CSAD, CSF1R, CSGALNACT2, CSMD1, CSPP1, CSRP1, CSRP2, CSRP3, CTDSPL, CTNNA1, CTNNAL1, CTNNB1, CTNND1, CTSC, CTSS, CTTN, CTTNBP2, CYBB, CYFIP1, CYFIP2, CYLD, CYP7B1, CYRIA, CYRIB, CYTH1, CYTH3, CYYR1, DAAM1, DAAM2, DAB2, DACH1, DAPK1, DCC, DCLK1, DCN, DDAH1, DDHD1, DDIT4, DDIT4L, DDR2, DDX17, DDX39B, DDX5, DENND1B, DENND2A, DENND2B, DENND3, DENND4A, DENND4B, DENND4C, DENND5A, DENND6A, DEPTOR, DERA, DGAT2, DGKB, DGKG, DGKH, DHX36, DIAPH1, DICER1, DIP2B, DIPK1A, DIPK2B, DISC1, DISP1, DIXDC1, DLC1, DLGAP1, DLGAP2, DMXL2, DNAAF9, DNAH11, DNAJB14, DNAJC1, DNAJC13, DNM1, DNM3, DOCK1, DOCK10, DOCK11, DOCK2, DOCK3, DOCK4, DOCK5, DOCK6, DOCK7, DOCK8, DOCK9, DPP4, DPP6, DPT, DPYD, DPYSL2, DPYSL3, DSCAM, DSE, DSTN, DTNB, DUSP1, DUSP6, DYNC1I1, DYNC2H1, EBF1, EBF2, EBF3, ECE1, ECHDC1, ECM2, EDA, EDNRA, EDNRB, EEF1AKMT1, EEIG2, EEPD1, EFNA5, EFNB2, EFR3B, EGFL7, EGFLAM, EGFR, EGLN1, EGR1, EHBP1, EHD4, EIF2AK2, ELF1, ELK3, ELMO1, ELOVL5, EMB, EMCN, EML4, EMP1, ENAH, ENG, ENOX1, ENPP1, ENPP2, ENTPD3, EPAS1, EPB41L2, EPB41L3, EPB41L4A, EPB41L4B, EPHA3, EPHA4, EPHB1, EPHX1, EPN2, EPS15, EPS8, EPSTI1, ERBB3, ERC1, ERG, ERN1, ERO1B, ESR1, ESR2, ESRRB, ESRRG, ESYT2, ETS1, ETV6, EVA1C, EVC2, EVI5, EVL, EXOC1, EXOC6, EXOC6B, EXT1, EYA2, EZR, F13A1, F3, F8, FABP4, FABP5, FAM107B, FAM13A, FAM149A, FAM171A1, FAM184B, FAM78B, FAP, FAR1, FAT3, FAT4, FAXDC2, FBLN1, FBLN2, FBLN5, FBN1, FBN2, FBXL4, FBXL7, FBXO32, FBXO40, FBXW7, FCER1G, FCGR2B, FCGRT, FCHO2, FCHSD2, FCN3, FER, FERMT2, FGD2, FGD3, FGD4, FGD5, FGF12, FGF14, FGF2, FGF7, FGFR1, FGFR4, FHL1, FHL5, FHOD3, FIGN, FIP1L1, FKBP15, FKBP5, FLI1, FLNB, FLT1, FLVCR2, FMN1, FMN2, FMNL3, FMO2, FMO3, FN1, FNBP1, FNBP1L, FNDC3A, FNDC3B, FNIP2, FOLR2, FOS, FOXN3, FOXP1, FRAS1, FREM1, FREM2, FRMD3, FRMD4A, FRMD4B, FRMD5, FRMD6, FRMPD4, FRY, FRYL, FSTL1, FTL, FUT8, FYB1, FYN, FZD4, GAB1, GAB2, GAB3, GABRE, GABRG3, GALK2, GALNT15, GALNT17, GALNT18, GALNT2, GALNTL6, GAREM1, GARNL3, GAS2L3, GAS7, GASK1B, GBE1, GCNT2, GDPD1, GFOD1, GFPT2, GFRA1, GHR, GIT2, GLCCI1, GLI3, GLIPR1, GLIS3, GLRB, GLS, GLUL, GMDS, GMPR, GNA13, GNAI1, GNAI2, GNAL, GNAQ, GNAS, GNB1, GNG2, GOLT1A, GOT1, GPAM, GPC5, GPC6, GPCPD1, GPD1, GPD1L, GPD2, GPM6A, GPM6B, GPR107, GPR176, GPSM2, GPT2, GRAMD2B, GRAP2, GRB2, GRIA1, GRID2, GRIK2, GRIN2A, GRK5, GRM8, GRN, GSAP, GSN, GTF2A1L, GTF3C1, GUCY1A1, GUCY1A2, GUCY1B1, GULP1, H3-3A, HACD2, HACL1, HDAC9, HDGFL3, HECTD2, HECW1, HECW2, HEG1, HERC1, HERC3, HES1, HEYL, HHIP, HIF1A, HIF3A, HIGD1B, HIP1, HIPK2, HIRA, HIVEP1, HLA-E, HLCS, HMBOX1, HMCN1, HNRNPD, HNRNPDL, HNRNPH1, HPCAL1, HPGDS, HS2ST1, HSD17B12, HSPA12A, HSPB1, HSPB8, HSPG2, HTR7, HYCC1, HYKK, ICA1, ICE2, ID1, ID3, IDH1, IFI16, IFI27, IFNGR1, IFT43, IGF1, IGF1R, IGF2R, IGFBP2, IGFBP4, IGFBP5, IGFBP6, IGFBP7, IGSF11, IKBKB, IKZF1, IKZF3, IL13RA1, IL15RA, IL16, IL17RD, IL1RAP, IL1RAPL1, IL1RAPL2, ILK, INPP4A, INPP4B, INPP5D, INPP5F, INSR, INTS6L, IP6K2, IPMK, IPO9, IQGAP1, IQGAP2, IQSEC1, IRAG1, ITGA1, ITGA10, ITGA4, ITGA6, ITGA8, ITGA9, ITGAM, ITGAV, ITGB1, ITGB4, ITGB5, ITGB6, ITGBL1, ITIH5, ITK, ITM2B, ITPK1, ITPKB, ITPR1, ITPR2, ITSN1, ITSN2, IVNS1ABP, JAG1, JAK1, JAK2, JAKMIP2, JAM2, JAZF1, JCAD, KALRN, KANK1, KANK2, KANK3, KANK4, KAT6A, KATNBL1, KAZN, KCNAB1, KCND2, KCNH8, KCNIP4, KCNK13, KCNK2, KCNQ1, KCNQ5, KCNT2, KCTD9, KHDRBS2, KIAA1217, KIAA1755, KIF13A, KIF16B, KIF25, KIRREL1, KIRREL3, KITLG, KLF12, KLF7, KLF8, KLHL2, KLHL29, KLHL41, KLHL5, KLRK1, KMT2A, KMT2E, KREMEN1, KYNU, L3MBTL4, LAMA2, LAMA3, LAMA4, LAMB1, LAMC1, LAT, LCLAT1, LCP1, LCP2, LDAH, LDB2, LDLRAD3, LDLRAD4, LENG8, LEPR, LGALS12, LGI4, LGMN, LGR4, LGR5, LHFPL6, LIFR, LIMA1, LIMD1, LIMS2, LIN7A, LIPE, LMBR1, LMCD1, LMNA, LMO7, LMOD1, LONP2, LOXL2, LPAR1, LPGAT1, LPIN1, LPIN2, LPL, LPP, LRBA, LRCH1, LRIG1, LRMDA, LRP1, LRP11, LRP1B, LRRC1, LRRC8C, LRRK1, LRRK2, LRRTM4, LSAMP, LSP1, LTBP1, LTBP3, LTBP4, LUZP2, LVRN, LYN, LYPLAL1, LYST, LYVE1, MACF1, MACROD2, MAGI1, MAGI2, MAGI3, MALRD1, MAMDC2, MAML2, MAML3, MAN1A1, MAN1C1, MAN2A1, MAN2B1, MANBA, MAP1B, MAP2, MAP2K1, MAP2K6, MAP3K1, MAP3K13, MAP3K14, MAP3K5, MAP3K7CL, MAP4K4, MAP4K5, MAPK1, MARK1, MASP1, MAST4, MAT2A, MATN2, MBOAT1, MBP, MBTD1, MCAM, MCC, MCF2L, MCTP1, MCU, MCUB, MDFIC, MDGA2, MDM2, ME2, MECOM, MED12L, MEF2A, MEGF10, MEGF9, MEIS2, MEOX2, MERTK, METTL4, MFAP5, MFGE8, MFHAS1, MGAT5, MGLL, MGMT, MGST1, MICAL2, MIDEAS, MINDY2, MKNK1, MKX, MLF1, MLLT3, MME, MMP16, MMP28, MNDA, MOB1B, MOB3B, MORC3, MORF4L1, MPP7, MPPED2, MPZL1, MRC1, MRC2, MRTFA, MRTFB, MS4A6A, MS4A7, MSN, MSR1, MSRA, MSRB3, MSS51, MT1X, MTCL1, MTM1, MTSS1, MUSK, MVB12B, MXI1, MXRA8, MYBPC1, MYBPC2, MYCBP2, MYH1, MYH10, MYH11, MYH2, MYH7, MYH7B, MYH9, MYL1, MYL12A, MYL2, MYL3, MYL6B, MYL9, MYLIP, MYLK, MYLK2, MYLK4, MYO10, MYO18B, MYO1B, MYO1D, MYO1E, MYO5A, MYO9A, MYO9B, MYOC, MYOCD, MYOF, MYOM1, MYOM3, MYOT, MYOZ2, MYRIP, N4BP1, N4BP2L1, NAA35, NAALADL2, NAF1, NAGK, NALCN, NAP1L4, NAV1, NAV2, NAV3, NBEAL1, NCAM1, NCAM2, NCKAP1L, NCKAP5, NCOA2, NCOA3, NCOA7, NCOR2, NDE1, NDRG4, NDST3, NEBL, NECAB1, NECTIN2, NECTIN3, NEDD4L, NEDD9, NEGR1, NEK7, NET1, NETO2, NEURL1B, NFATC2, NFIA, NFIB, NFKB1, NHERF2, NHS, NHSL1, NIBAN1, NID1, NIN, NKAIN2, NKAIN3, NKD2, NLGN1, NLK, NLRC5, NMNAT2, NNT, NOD1, NOTCH2, NOTCH3, NOVA1, NOX4, NPAS3, NPNT, NPY1R, NR1H3, NR2F2, NR4A1, NRAP, NREP, NRG1, NRG3, NRP1, NRP2, NRROS, NRXN1, NRXN2, NSF, NTM, NTN1, NTN4, NTNG1, NTRK2, NTRK3, NUAK1, NUMB, NWD2, OCIAD2, OLFML2B, OPCML, OPHN1, ORMDL3, OSBPL10, OSBPL11, OSBPL1A, OSMR, OXR1, P2RX1, P2RX4, P3H2, PACSIN2, PAG1, PAK3, PALLD, PALM, PALM2AKAP2, PALMD, PAN3, PAPSS1, PAPSS2, PARD3, PARD3B, PARM1, PARP8, PARVA, PAX7, PBX3, PCCA, PCDH7, PCDH9, PCLO, PCOLCE2, PCSK5, PCSK6, PCSK7, PDCD4, PDE10A, PDE1A, PDE1C, PDE2A, PDE3A, PDE3B, PDE5A, PDE7A, PDE7B, PDE8A, PDE9A, PDGFC, PDGFD, PDGFRA, PDGFRB, PDK1, PDLIM1, PDZD2, PEAK1, PECAM1, PECR, PELI1, PELI2, PER1, PEX5L, PFKFB1, PFKFB3, PFKM, PGD, PGM1, PGM3, PGM5, PHACTR1, PHACTR2, PHKA1, PHLDB1, PHLDB2, PHLPP1, PHLPP2, PHTF2, PICALM, PID1, PIEZO2, PIK3AP1, PIK3R1, PIK3R3, PIK3R5, PIP4K2A, PIP5K1A, PIP5K1B, PITPNC1, PKD2, PKP4, PLA2G4A, PLAAT3, PLAGL1, PLCB1, PLCB4, PLCE1, PLCL1, PLD1, PLD3, PLEKHA5, PLEKHA7, PLEKHG1, PLEKHG3, PLIN1, PLIN5, PLS3, PLSCR4, PLXDC1, PLXDC2, PLXNA2, PLXNC1, PML, PMP22, PODN, PODXL, POGZ, POLK, POLR2F, PPA1, PPARG, PPDPFL, PPFIBP1, PPFIBP2, PPIP5K1, PPIP5K2, PPM1B, PPM1H, PPP1CB, PPP1R12A, PPP1R12B, PPP1R13B, PPP1R14A, PPP1R16B, PPP1R35, PPP1R3A, PPP1R9A, PPP2R1B, PPP2R2B, PPP2R5A, PPP3CC, PPP4R1, PPP4R3A, PRCP, PRDM16, PRELP, PREPL, PREX1, PREX2, PRICKLE1, PRICKLE2, PRIMA1, PRKACB, PRKAG2, PRKAG3, PRKAR2B, PRKCA, PRKCB, PRKCE, PRKCH, PRKD1, PRKG1, PRKX, PROS1, PROX1, PRPSAP1, PRR14L, PRR16, PRRX1, PRTG, PRUNE2, PSD3, PSMA1, PSTPIP2, PTBP2, PTBP3, PTCH1, PTCH2, PTEN, PTGER3, PTGIS, PTH1R, PTK2, PTPN12, PTPN13, PTPN22, PTPN3, PTPN9, PTPRB, PTPRC, PTPRD, PTPRF, PTPRG, PTPRJ, PTPRK, PTPRM, PTPRS, PTPRT, PTPRZ1, PXDN, PYGM, QTMAN, RAB20, RAB27A, RAB31, RAB3GAP2, RAB8B, RABGAP1, RABGAP1L, RAD51B, RAI14, RALGAPA1, RALGAPA2, RALGPS2, RAMP2, RAMP3, RANBP17, RANBP9, RAP1B, RAP1GAP2, RAP1GDS1, RAPGEF1, RAPGEF2, RAPGEF4, RAPGEF5, RAPH1, RASA1, RASA2, RASAL2, RASGEF1B, RASGRF2, RASGRP1, RASGRP3, RASIP1, RASL12, RASSF1, RASSF3, RB1, RBM20, RBM47, RBMS1, RBMS2, RBMS3, RBPJ, RBPMS, RBPMS2, RC3H1, RCAN2, RCSD1, RECK, REL, RELCH, RELN, RERG, RERGL, RESF1, RETSAT, REV3L, RFTN1, RFTN2, RFX2, RGCC, RGL1, RGL2, RGS3, RGS5, RGS6, RGS7, RGS9, RHBDD1, RHOBTB3, RHOJ, RIC1, RIN2, RIN3, RIPOR2, RNASET2, RNF115, RNF125, RNF13, RNF130, RNF144B, RNF149, RNF150, RNF19A, RNF217, RNF220, RNF24, ROBO1, ROBO2, ROCK1, ROCK2, ROR2, RPH3AL, RPS6KA2, RPS6KA5, RREB1, RSPO3, RSRC1, RSU1, RTN1, RUFY1, RUFY3, RUNDC3B, RUNX1, RUNX1T1, RUSC2, RYR2, RYR3, S100B, SAMHD1, SASH1, SAT1, SBF2, SC5D, SCAMP2, SCARA5, SCARB1, SCD5, SCLT1, SCMH1, SCML4, SCN3A, SCN7A, SCP2, SDC2, SDCBP, SDCCAG8, SDK1, SEC14L1, SEC23A, SEC24D, SECISBP2L, SEMA3E, SEMA5A, SEMA6A, SENP7, SERINC5, SERPINE1, SERPING1, SERTAD2, SESN3, SESTD1, SETX, SFMBT2, SGCE, SGCZ, SGIP1, SGK3, SGPP1, SH2B3, SH2D3C, SH3BGR, SH3BGRL, SH3D19, SH3KBP1, SH3PXD2A, SH3RF1, SH3RF2, SHANK3, SHC1, SHROOM4, SIGLEC1, SIK2, SIL1, SIPA1L1, SIPA1L2, SKAP1, SKI, SLA, SLC10A7, SLC11A1, SLC12A2, SLC16A10, SLC16A7, SLC17A5, SLC18B1, SLC1A3, SLC20A1, SLC20A2, SLC22A15, SLC22A2, SLC22A3, SLC24A2, SLC25A13, SLC29A1, SLC2A13, SLC35D4, SLC35F1, SLC38A1, SLC38A11, SLC38A2, SLC38A9, SLC40A1, SLC44A5, SLC4A7, SLC6A6, SLC7A7, SLC7A8, SLC8A1, SLC9A9, SLCO1B1, SLCO2B1, SLCO3A1, SLCO5A1, SLIT2, SLIT3, SMAD1, SMAP2, SMC5, SMCHD1, SMG6, SMIM14, SMIM35, SMOC2, SMTN, SMURF1, SMURF2, SNCA, SND1, SNED1, SNRK, SNRNP70, SNTB1, SNTB2, SNX13, SNX14, SNX18, SNX2, SNX24, SNX29, SNX6, SNX9, SOBP, SOD2, SORBS1, SORBS2, SORCS1, SORCS2, SORCS3, SORL1, SOS1, SOX5, SP100, SP110, SP140, SPARC, SPARCL1, SPATA6, SPATS2L, SPECC1, SPIDR, SPOCK2, SPON1, SPRED1, SPRED2, SPTAN1, SPTBN1, SPTLC2, SRGAP1, SRGN, SRSF7, SS18, SSBP2, ST3GAL5, ST6GALNAC3, ST8SIA1, ST8SIA4, STAB1, STAG1, STARD13, STARD9, STAT3, STAT4, STEAP4, STIM2, STK10, STK17A, STK17B, STK24, STK3, STK38, STK38L, STK39, STK4, STOM, STOX2, STPG2, STRC, STRN, STUM, STX12, STX3, STX7, STXBP4, STXBP5, STXBP6, SUGCT, SULF1, SUPT3H, SUSD5, SUSD6, SVEP1, SWAP70, SWT1, SYBU, SYK, SYN2, SYN3, SYNDIG1, SYNE1, SYNE2, SYNE3, SYNJ1, SYNJ2BP, SYNPO2, SYT1, SYT14, SYTL3, TAB2, TACC1, TAGLN, TANC1, TANC2, TAOK3, TARS3, TASOR, TASP1, TBC1D12, TBC1D14, TBC1D16, TBC1D22A, TBC1D2B, TBC1D5, TBC1D8, TBC1D9, TBL1X, TBX2, TBXAS1, TCF4, TCF7L1, TCF7L2, TEC, TECRL, TEK, TENM2, TENM3, TENM4, TERF1, TESK2, TET2, TET3, TFEC, TFPI, TGFB1, TGFBI, TGFBR1, TGFBR2, TGFBR3, THADA, THBS4, THEMIS, THRB, THSD4, THSD7A, TIAM2, TIE1, TIMP3, TINAGL1, TJP1, TJP2, TLCD4, TLE1, TLL1, TLN2, TMCC3, TMED10, TMEFF2, TMEM108, TMEM131L, TMEM132C, TMEM135, TMEM178B, TMEM184B, TMEM233, TMEM245, TMEM44, TMLHE, TMOD3, TMSB10, TMTC1, TMTC2, TNC, TNFAIP8, TNFRSF1B, TNFRSF21, TNFSF10, TNFSF4, TNIK, TNNI1, TNNT1, TNNT3, TNR, TNRC18, TNS1, TNS2, TNS3, TOGARAM1, TOP6BL, TOX, TP73, TPCN1, TPD52L1, TPK1, TPM3, TPM4, TPST1, TRA2A, TRABD2B, TRAF3IP3, TRAK1, TRAM2, TRHDE, TRIM2, TRIM22, TRIM5, TRIO, TRPC1, TRPC4, TRPS1, TSC22D1, TSC22D3, TSHR, TSHZ2, TSHZ3, TSPAN11, TSPAN5, TSPAN7, TTC13, TTC14, TTC28, TTC39C, TTF1, TTLL7, TULP3, TUSC3, TUT7, TXLNG, TXNIP, TXNL1, UACA, UAP1, UBA2, UBASH3B, UBE2E1, UBE2W, UBL3, UCK2, UCP3, UGGT2, UGP2, ULK2, ULK4, UNC5D, USP13, USP3, USP33, USP54, UST, UTRN, UVRAG, VAV1, VAV3, VCAN, VEGFC, VGLL3, VGLL4, VIT, VPS13C, VPS37B, VRK2, VSIG4, VTI1A, VWA3B, VWF, WASF2, WASHC4, WBP1L, WDFY2, WDFY3, WDFY4, WDPCP, WFDC1, WIPF1, WSB1, WTIP, WWC2, WWOX, WWP1, WWTR1, XG, XIRP1, XIRP2, XKR4, XPO4, XPO6, XXYLT1, XYLT1, YAP1, YES1, YWHAQ, ZBTB20, ZBTB4, ZBTB46, ZBTB7C, ZC2HC1A, ZC3HAV1, ZDHHC20, ZEB1, ZEB2, ZFAND5, ZFHX4, ZFP36, ZFP36L1, ZFP36L2, ZFTRAF1, ZFYVE16, ZFYVE26, ZHX3, ZMYM2, ZNF292, ZNF366, ZNF385B, ZNF385D, ZNF521, ZNF536, ZNF609, ZNF704, ZNF789, ZNF827, ZNHIT6, ZNRF1, ZNRF2, ZSWIM4, ZSWIM6

Column: pwac061_suppl_supplementary_table_s4.xlsx-Upregulated_core_TFs-Transcription_factors_of_upregulated_differentially_expressed_genes_in_monkey_skeletal_muscle_during_aging
Caption: network through Single-Cell Regulatory Network Inference and Clustering (SCENIC) analysis (Figs. 4A, S2F, and **Table S4**)  Click here for additional data file
Genes (13): CUX1, HES1, MEF2A, MEF2C, NFIA, NFIX, RUNX1, RUNX2, SSBP3, TCF4, TF, ZFP90, ZNF423

Column: pwac061_suppl_supplementary_table_s4.xlsx-Upregulated_core_TFs-Unnamed_1
Caption: network through Single-Cell Regulatory Network Inference and Clustering (SCENIC) analysis (Figs. 4A, S2F, and **Table S4**)  Click here for additional data file
Genes (265): AAK1, ABCC9, ABRA, ABTB2, ACTA1, ACTB, ACTG1, ACTN3, ACVR1, ADCY2, AGBL1, AHCYL1, ALPK2, AMPD1, ANKRD1, ANKRD10, ANKRD2, ANKRD33B, ANKS1B, ANO6, AOPEP, APOBEC2, ARFGAP2, ARHGAP10, ARHGAP24, ARHGAP6, ARL6IP5, ARPP21, ASB18, ASB2, ASB5, ATP2A1, BHLHE40, BMP6, BMPR1B, BOC, C1orf21, CACNA1S, CACNA2D1, CACNB2, CAMK2A, CAMK2D, CASQ1, CASQ2, CDH13, CKM, CKMT2, CLASP2, CLIC5, CORO6, CPEB3, CSRP3, CUX1, DAB2, DAB2IP, DDC, DDI2, DDIT4L, DES, DGKG, DGKH, DMD, DNMT3A, DOK7, DPF3, DSCAM, DUSP29, DYNC1I1, DYSF, EEPD1, EGF, EGLN1, ELAPOR2, EML1, ENAH, ENO3, ENTREP1, ESCO1, ESRRG, EYA1, EYA4, FBP2, FBXL4, FBXO32, FBXO40, FGF13, FHOD3, FIGN, FILIP1L, FMN1, FREM2, FSD2, GABRG3, GALNT2, GPD2, GREB1L, GUCY1A2, HDAC4, HDAC9, HECW1, HES1, HMCN1, HSPB1, ICA1, IGF1, IL12RB2, INPP4B, ITGA7, ITGB6, ITGBL1, KCNMA1, KCNN3, KCNQ5, KCTD8, KIF13A, KLHL29, KLHL31, LDB3, LGI1, LIMCH1, LMCD1, LMOD3, LPCAT3, LPP, LRRC2, LRRFIP1, LRRFIP2, MACROD1, MAP2K6, MARCHF9, MAST4, MBNL1, MECOM, MEF2A, MEF2C, MGST3, MN1, MTSS1, MYBPC2, MYH1, MYH2, MYH7B, MYH9, MYO18A, MYO18B, MYOM1, MYOZ3, MYPN, NALCN, NDRG2, NEB, NEO1, NEXN, NFIA, NFIB, NFIX, NKAIN2, NOS1, NPAS2, NPAS3, NR3C1, NR3C2, NRP1, NSD1, NXN, OBSCN, PADI2, PALLD, PBX1, PDE4A, PDE4B, PDLIM5, PDLIM7, PEBP4, PEX5L, PGM1, PGM5, PLA2R1, PLCD4, POPDC2, PPARGC1B, PPP1R12B, PPP3CA, PRKAG3, PROX1, PRR16, PRRX1, PTPRM, PXN, PYGM, RBFOX1, RBM20, RILPL1, RNF144B, RNF217, RORC, RPL3L, RRAGD, RTN4, RUNX1, RUNX2, RYR1, RYR3, SCN4A, SEMA3C, SERPINE1, SETD7, SFXN5, SGCB, SGCZ, SLC16A10, SLC25A37, SLC25A4, SLC2A5, SLC36A2, SLC38A2, SLC7A2, SLC8A3, SLIT2, SNTB1, SNX21, SRL, SSBP2, SSBP3, SVIL, SYNPO2, TACC2, TBC1D1, TCF4, TGFB2, THRB, TMCC3, TMEM182, TMOD1, TNFRSF19, TNIK, TNNC2, TNNT3, TNPO1, TOM1, TP63, TPM2, TRDN, TRIM55, TRIM72, TSHZ2, TTLL11, TTN, UBE2E2, UBE2R2, USP13, USP2, UTRN, VAV3, VEGFA, VWA3B, XIRP1, XIRP2, ZDHHC14, ZFHX4, ZFP36L1, ZFPM2, ZNF423, ZNF462, ZNF827

Column: pwac061_suppl_supplementary_table_s4.xlsx-Downregulated_core_TFs-Transcription_factors_of_downregulated_differentially_expressed_genes_in_monkey_skeletal_muscle_during_aging
Caption: network through Single-Cell Regulatory Network Inference and Clustering (SCENIC) analysis (Figs. 4A, S2F, and **Table S4**)  Click here for additional data file
Genes (10): BCL6, ELF1, FOXN3, FOXO1, FOXO3, NR2F2, PPARA, TF, TP73, UGP2

Column: pwac061_suppl_supplementary_table_s4.xlsx-Downregulated_core_TFs-Unnamed_1
Caption: network through Single-Cell Regulatory Network Inference and Clustering (SCENIC) analysis (Figs. 4A, S2F, and **Table S4**)  Click here for additional data file
Genes (179): AASS, ABCC5, ABHD15, ABLIM1, ADAMTS19, AKT3, ARHGAP26, ARID5B, ARL15, ASB5, BCL6, BDNF, C1orf21, CCDC60, CD302, CD36, CDON, CELF2, CMYA5, COPS7B, CPA4, CTBP2, DCAF6, DDIT4, DISC1, DTNA, DUSP1, DUXA, EGLN1, EHHADH, ELF1, ELL, ELMO1, ENAH, ERBB4, ESR1, ETFA, FAM13A, FHIT, FHL1, FILIP1, FKBP5, FNDC3A, FNIP2, FOXN3, FOXO1, FOXO3, FRY, GHR, GK, GLRA2, GLUL, GOT1, GPATCH8, GPCPD1, GPD1L, GPM6B, HOMER1, HSD17B4, HSDL2, IGF2R, INTS6, ITGA6, ITPR2, IVD, JARID2, KCNIP4, KDM5B, KIAA1217, KLHL24, KTN1, LMCD1, MAPRE2, MCF2L, MED13L, MITF, MLXIP, MPP3, MTUS1, MYH2, MYH7, MYL1, MYO1B, MYO1E, MYOM1, MYPN, NCOA1, NDST4, NEGR1, NHS, NNT, NR2F2, NRAP, OSBP2, PACRG, PALLD, PALM2AKAP2, PANK1, PDE3A, PDE4D, PDK4, PDLIM3, PDLIM5, PDZRN3, PHKA1, PHTF2, PIK3R1, PITPNC1, PM20D2, POR, PPM1B, PPP1R12B, PPP2R2B, PRKAG2, PRKCH, PRUNE2, PSME4, PTPN13, PTPN4, RAPGEF2, RBM24, RC3H1, RIMBP2, RNF144B, RNF150, RORA, SDK1, SESN1, SH3BGR, SH3BP5, SHLD1, SIK2, SIPA1L2, SLC22A2, SLC22A3, SLC25A42, SLC38A2, SLC43A2, SLC44A1, SLC4A7, SLC7A2, SLC7A8, SMG1, SMTNL2, SNX25, SORBS1, SOX6, SPAG16, SPTBN1, SRPK2, SRSF7, STAU2, SULF1, SVIL, TBC1D15, TBX15, TFDP2, THSD4, TMCC1, TMTC1, TOR1AIP2, TRIM63, TSC22D1, TUT4, TXNDC9, TXNIP, UCP3, UGP2, USP13, USP54, UST, WDR20, XIRP2, ZBTB16, ZC3H12C, ZFAND5, ZMYM4, ZNF211, ZSWIM6

Column: pwac061_suppl_supplementary_table_s4.xlsx-Global_core_TFs-Transcription_factors_of_differentially_expressed_genes_in_monkey_skeletal_muscle_during_aging
Caption: network through Single-Cell Regulatory Network Inference and Clustering (SCENIC) analysis (Figs. 4A, S2F, and **Table S4**)  Click here for additional data file
Genes (19): BHLHE40, ESRRG, FOXO1, FOXO3, HES1, MECOM, MEF2A, MEF2C, NFIA, NFIX, PPARA, SSBP3, TCF4, TF, THRB, ZFP90, ZMIZ1, ZNF423, ZNF567

Column: pwac061_suppl_supplementary_table_s4.xlsx-Global_core_TFs-Unnamed_1
Caption: network through Single-Cell Regulatory Network Inference and Clustering (SCENIC) analysis (Figs. 4A, S2F, and **Table S4**)  Click here for additional data file
Genes (542): AAK1, AASS, ABCC4, ABCC5, ABCC9, ABLIM1, ABLIM3, ABR, ABRA, ABTB2, ACADM, ACER2, ACSS3, ACTA1, ACTB, ACTN2, ACTN3, ACVR1, ADAMTS19, ADARB2, ADCY2, AGBL1, AHCYL1, AKT3, ALPK2, ALPK3, AMPD1, ANKRD1, ANKRD10, ANKRD28, ANKRD33B, ANKS1B, ANO6, AOPEP, APOBEC2, ARFGAP2, ARHGAP10, ARHGAP24, ARHGAP26, ARHGAP6, ARID5B, ARL15, ARL6IP5, ARMC8, ARPP19, ARPP21, ASB18, ASB2, ASB5, ATP13A3, ATP13A4, ATP1B1, ATP2A1, ATP2A2, ATXN2, BCKDHB, BCL6, BDNF, BHLHE40, BMPR1B, BNC2, BOC, BTG2, C1orf21, CACNA1S, CACNA2D1, CACNA2D3, CACNB2, CADM2, CAMK2A, CAMK2D, CASQ1, CASQ2, CCDC60, CD302, CD36, CDH13, CDON, CELF2, CKM, CKMT2, CLASP2, CLIC5, CMYA5, CNOT2, CNTN4, COL4A3, COPS7B, CORO6, CPEB3, CSRP3, CTBP2, CUX1, CYLD, DAB2IP, DAG1, DCAF6, DCBLD2, DDC, DDI2, DDIT4, DDIT4L, DENND3, DES, DGKG, DGKH, DIXDC1, DLC1, DLG2, DMD, DNAJB4, DNMT3A, DOCK5, DOCK9, DOK7, DPF3, DPP6, DPYSL3, DSCAM, DTNA, DUSP1, DUSP29, DUXA, DYNC1I1, DYSF, ECHDC3, EEPD1, EGF, EGFR, EGLN1, EHD2, ELAPOR2, ELL, ELMO1, EML1, ENAH, ENO3, ENTREP1, EPB41L5, ERBB4, ERN1, ESR1, ESRRG, ETFA, ETFDH, EYA1, EYA4, FAM13A, FAP, FBP2, FBXL4, FBXO32, FBXO40, FBXO42, FGF13, FHIT, FHL1, FHL3, FHOD3, FIGN, FILIP1, FILIP1L, FKBP5, FNBP1L, FNDC3A, FNDC3B, FNIP2, FOXN3, FOXO1, FOXO3, FRAS1, FREM1, FREM2, FRY, FSD2, GABRG3, GALNTL6, GFOD1, GHR, GK, GLRA2, GLUL, GMDS, GOLT1A, GOT1, GPATCH8, GPC3, GPC6, GPCPD1, GPD2, GPM6B, GPR157, GPSM2, GRAMD1B, GREB1L, GSN, HDAC4, HDAC9, HECW1, HES1, HMCN1, HOMER1, HSD17B4, HSPB1, ICA1, IGF1, IL12RB2, IL16, INPP4B, INTS6, IRS2, ITGA1, ITGA7, ITGB6, ITGBL1, ITM2B, ITPR2, JARID2, JPH1, KCNAB1, KCNIP4, KCNMA1, KCNN3, KCNQ5, KCTD8, KDM5B, KIAA1217, KIF13A, KIF1B, KLF12, KLF6, KLHL24, KLHL29, KLHL31, KPNA4, KTN1, LAMA4, LDB3, LGI1, LGR5, LIMCH1, LIN52, LMCD1, LMOD3, LPCAT3, LPL, LPP, LRRC2, LRRFIP1, LRRFIP2, LTBP1, MACROD1, MAMDC2, MAP2K6, MAPRE2, MAST4, MB, MBNL1, MCC, MCF2L, MDM2, MECOM, MED13L, MEF2A, MEF2C, MGST3, MITF, MLLT3, MLXIP, MN1, MOSMO, MPP7, MSH2, MTSS1, MTUS1, MUSK, MYBPC1, MYBPC2, MYH1, MYH2, MYH7, MYH7B, MYH9, MYL1, MYL12A, MYL2, MYLK2, MYO18A, MYO18B, MYO1E, MYOM1, MYOM2, MYOM3, MYOT, MYOZ3, MYPN, NALCN, NAMPT, NCKAP5, NCOA1, NDRG2, NDST4, NEB, NEBL, NEGR1, NEO1, NEXN, NFIA, NFIB, NFIX, NHS, NINL, NKAIN2, NNT, NOS1, NPAS2, NPAS3, NR3C1, NR3C2, NRAP, NRP1, NRXN1, NRXN2, NSD1, NT5C2, NTN1, NUDT3, NUDT4, NUDT5, NXN, OBSCN, OGFRL1, OPCML, OXCT1, PACRG, PADI2, PALLD, PALM2AKAP2, PANK1, PBX1, PCSK5, PDE4A, PDE4B, PDE4D, PDE7B, PDK4, PDLIM3, PDLIM5, PDLIM7, PDZRN3, PEX5L, PFKFB3, PGM1, PGM5, PHKA1, PHTF2, PIK3R1, PITPNC1, PKD2L2, PKNOX2, PLA2R1, PLCD4, PLEKHH2, PLIN5, PM20D2, POPDC2, PPARA, PPARGC1B, PPM1B, PPM1L, PPP1R12B, PPP3CA, PRICKLE1, PRKAG3, PRKCE, PRKCH, PRKG1, PROX1, PRR16, PRRX1, PSD3, PSME4, PTPN13, PTPN3, PTPN4, PTPRM, PXN, PYGM, RABGAP1L, RAPGEF2, RAPGEF5, RASAL2, RBFOX1, RBM20, RBM24, RBMS3, RC3H1, RCAN2, RFTN1, RHOBTB1, RIMBP2, RNF144B, RNF150, RNF217, RNF34, ROBO2, ROCK2, RORA, RORC, RPL3L, RRAGD, RTN4, RUNX1, RYR1, RYR3, SCN4A, SEMA3C, SERPINE1, SESN1, SETD7, SFXN5, SGCB, SGCZ, SH3BGR, SH3BP5, SIK2, SIPA1L2, SLC16A10, SLC16A2, SLC19A2, SLC1A3, SLC22A2, SLC22A23, SLC22A3, SLC25A37, SLC25A4, SLC25A42, SLC2A5, SLC36A2, SLC38A2, SLC43A2, SLC44A1, SLC4A7, SLC7A2, SLC7A8, SLC8A3, SMG1, SMTNL1, SMTNL2, SNTB1, SNX21, SNX25, SORBS1, SORBS2, SOX6, SPAG16, SPINDOC, SPPL2A, SPRED2, SPTBN1, SRL, SSBP2, SSBP3, ST7, STARD10, STAU2, STON2, STRN3, STXBP6, SULF1, SVIL, SYNPO2, TACC2, TBC1D1, TBC1D15, TBC1D8, TBX15, TCF4, TENT2, TFDP2, TGFB2, THRB, THSD4, TMCC1, TMCC3, TMEM131, TMEM182, TMEM38B, TMOD1, TMTC1, TNFRSF19, TNIK, TNNC2, TNNT3, TNPO1, TOM1, TOR1AIP2, TP63, TPD52L1, TPM2, TPM3, TRDN, TRIM55, TRIM63, TRIM72, TSC22D1, TSHZ2, TTC7B, TTLL11, TTN, TUT4, TXNDC9, TXNIP, UBAP2, UBE2D1, UBE2E2, UBE2R2, UCP3, UGP2, USP13, USP2, USP54, UST, VEGFA, VPS13A, VWA3B, WDR20, XIRP1, ZBTB16, ZC3H12C, ZDHHC14, ZFAND5, ZFHX4, ZFP36L1, ZFPM2, ZMIZ1, ZMYM4, ZNF211, ZNF423, ZNF462, ZNF567, ZNF827

Column: pwac061_suppl_supplementary_table_s3.xlsx-Gene_sets-Gene_sets_used_in_this_study
Caption: al., 2012; González et al., 2015; Wilkinson et al., 2018 (Figs. 3F, S2E and **Table S3**)  Click here for additional data file
Genes (389): AARS1, ACADM, ACTA1, ACTR1A, ACTR1B, ADK, ADSL, AFG3L2, AGRN, AGTPBP1, AIFM1, AIP, AK9, AKT1, ALDH18A1, ALS2, AMPD1, AMPD2, ANG, ANTXR2, ANXA11, AP1S2, APAF1, AR, ARL6, ASAH1, ASCC1, ATM, ATN1, ATP2B3, ATP7A, ATP8A2, ATXN1, ATXN2, ATXN3, ATXN7, B3GALNT2, B4GALNT1, B4GALT7, B4GAT1, BBIP1, BBS1, BBS10, BBS12, BBS2, BBS4, BBS5, BBS7, BBS9, BICD2, BIRC2, BMP1, BSCL2, C9orf72, CA8, CAPN1, CAPN3, CASP3, CAV3, CBLB, CCNF, CD28, CD59, CEP290, CFAP410, CFAP418, CFL1, CHCHD10, CHMP2B, CHN1, CHRNA1, CHRNB1, CHRND, CHRNE, CHRNG, CHUK, CITED2, CNTNAP1, COG7, COG8, COIL, COL13A1, COL1A2, COL25A1, COL2A1, COL4A1, COL6A1, COL6A2, COL6A3, COLQ, COQ2, CPT1A, CPT1C, CRHR2, CRPPA, CTLA4, CTNNB1, CTNS, CTSL, DAG1, DAO, DARS2, DCPS, DCTN1, DDX20, DES, DGUOK, DHH, DHTKD1, DMD, DMPK, DNAJB2, DNM1L, DOK7, DUX4, DYNC1H1, ENDOG, ENTPD1, EPHA4, ERBB3, ERBB4, ERGIC1, ERLIN1, ERLIN2, EXOSC3, FAM111B, FBXL4, FBXO32, FBXO38, FHL1, FIG4, FKBP14, FKRP, FKTN, FLNA, FLVCR1, FMR1, FOXO1, FOXO3, FRG1, FST, FUS, GAPDH, GARS1, GBE1, GEMIN2, GEMIN5, GFPT1, GH1, GHR, GLB1, GLE1, GLT8D1, GNAS, GSK3B, GTF2H2, GYG1, HEXB, HINT1, HMGA2, HNRNPA1, HNRNPA2B1, HSF1, HSP90AB1, HSPB3, HSPB8, HSPG2, HTT, HUWE1, IFRD1, IFT172, IFT27, IGF1, IGFALS, IGHMBP2, IKBKB, INPP5K, INSR, ITGA7, KCNH2, KDSR, KIF1A, KLHL40, KLHL41, KY, LAMB2, LARGE1, LEMD3, LIMS2, LIX1, LMNA, LMOD3, LRP4, LTBP4, LZTFL1, MAD2L1BP, MAFB, MAP3K20, MATR3, MCCC2, MDH2, MECP2, MKKS, MKS1, MORC2, MPV17, MPZ, MSTN, MT-ATP8, MT-CO1, MT-CO2, MT-CO3, MT-ND1, MT-ND4, MT-ND5, MT-ND6, MTAP, MTM1, MTMR4, MTOR, MTRFR, MUSK, MYBPC1, MYH3, MYMK, MYOT, NAIP, NALCN, NARS2, NBN, NDE1, NDUFA12, NDUFAF6, NDUFS4, NEB, NEDD4, NEFH, NEK1, NEU1, NIPA1, NOP56, NPHP1, NR3C1, NUP88, OGDH, OPA1, OPTN, PAX7, PDE11A, PDE8B, PEX7, PFKM, PFN1, PHF6, PHGDH, PHKA1, PHKA2, PHKG2, PHYH, PIEZO2, PIK3R2, PIP5K1C, PLEC, PLEKHG5, PLP1, PLS3, PLXND1, PMP22, PNKP, PNPT1, POLG, POMGNT1, POMGNT2, POMK, POMT1, POMT2, PON1, PON2, PON3, POPDC1, PPARGC1A, PRKACA, PRKAR1A, PRPH, PRUNE1, PRX, PSAT1, PSMB8, PTEN, PVR, PYCR2, PYROXD1, RAPSN, RBM28, REEP1, RELB, RETREG1, REV3L, RNASEH1, RPS6KA3, RPS6KB1, RRM2B, RXYLT1, RYR1, SCN4A, SCN9A, SDCCAG8, SELENON, SEPTIN9, SERF1A, SERPINE1, SETX, SFXN4, SGCA, SGCG, SH3TC2, SIGMAR1, SIL1, SLC12A6, SLC16A2, SLC25A19, SLC33A1, SLC46A1, SLC52A2, SLC52A3, SLC5A7, SLC7A7, SLC9A6, SMCHD1, SMN1, SMN2, SMNDC1, SNRPD3, SOD1, SPRTN, SPTLC1, SQSTM1, STAC3, SUCLA2, SUCLG1, SURF1, TAF15, TARDBP, TBC1D23, TBCD, TBCE, TBK1, TFRC, TGFB1, TGIF1, TIMM23, TK2, TLL2, TNF, TNFRSF1B, TNXB, TOE1, TOMM20, TPI1, TPM2, TPM3, TREM2, TRIM32, TRIM63, TRIP4, TRPV4, TTC19, TTC8, TTN, TTPA, TUBB2B, UBA1, UBQLN2, UNC13A, USP8, VAPB, VCP, VLDLR, VMA21, VMA22, VPS13A, VRK1, WARS2, WDPCP, WDR81, WNK1, WRN, WWTR1, ZPR1

Column: pwac061_suppl_supplementary_table_s3.xlsx-Gene_sets-Unnamed_1
Caption: al., 2012; González et al., 2015; Wilkinson et al., 2018 (Figs. 3F, S2E and **Table S3**)  Click here for additional data file
Genes (180): ACE, ACE2, ACLY, ACTN3, ADIPOQ, AFP, AGT, AHSG, AIFM1, AK1, ALB, ANGPTL2, APC, APLN, AR, ARCN1, ARSA, ASPSCR1, ATP5F1A, ATP6AP2, BAX, BCHE, BCL2, BDKRB2, BEST1, BMAL1, BMP2, BRAF, BRD4, BUB1B, CALCR, CALR, CAP1, CAV1, CCK, CD274, CD38, CD6, CEACAM5, CLU, CMAS, CNTF, CRP, CST3, CTNNB1, CTSL, CXCL8, DCTN4, DKK1, DKK3, DMD, DNAH8, EGFR, EIF2B5, EIF2S1, EIF3K, EIF4EBP1, EIF4EBP2, EPO, ESR1, FABP4, FAM20C, FBXO32, FBXW7, FIS1, FOXO1, FOXO3, FOXO4, FZD1, FZD5, FZR1, GABPA, GADD45A, GDF11, GH1, GLYAT, GNE, GPT, GREM1, GTF2H1, HACD1, HFE, HGS, HLA-DQA1, HSD11B1, HSPA1A, IFNG, IGF1, IL10, IL15, IL1A, IL2, IL4, IL6, ILK, INSRR, KHDRBS1, KRAS, KRT19, LEP, LMNA, LNPEP, METTL21C, MFGE8, MFN2, MIP, MMP3, MSRA, MSTN, MT1B, MTHFR, MTOR, MYOG, NCAM1, NFE2L2, NFKBIA, NLN, NLRP3, NR3C1, NRAS, NUP62, OPA1, ORAI1, OSM, PDP1, PFKFB3, PIK3CA, PIK3CB, PIK3CD, PIK3CG, PLAT, PLIN2, PNPLA3, PPARGC1A, PRDM16, PRKAA1, PRKAA2, PRKAB1, PRSS12, PTEN, PTH, PTRH1, REG3A, REN, RENBP, RPS6, RUNX1, S100B, SERPINB6, SIRT1, SLC12A2, SLC5A2, SLC6A8, SMAD4, SMN1, SMN2, SMUG1, SNAP25, SOAT2, SOD1, SORBS1, SQSTM1, SUPV3L1, TBXAS1, TGFB1, TLR9, TNF, TP53, TPI1, TPMT, TPSG1, TRHR, TRIM63, TTR, TWIST1, VDR, VEGFA, WNK1, YIPF1, ZMYM2
